Gene lists read by software from the paper's tables and supplementary files (Rummagene). Names were converted to human gene symbols, whatever the organism studied; row order is not kept.

Genes (9): ACLY, MDH2, SLC2A3, HK2, GLS, PRODH, PFKFB2, SLC2A1, PPARA
Column: v1.xml-Table_1-Target_Genes

Paper: PMC8096614
